Paper: PMC6066537
Source: Rummagene, which extracts columns of genes from supplementary tables. Genes are given as human symbols even where the study used another organism, and not in the table's order.

Column: Table_3.DOCX-0-Unnamed_0
Caption: SYBR®Green Master Mix (Life Technologies; Thermo Fisher) with gene-specific primers (Thermo Fisher; Supplementary Table **3**)  Click here for additional data file
Genes (18): ALDH16A1 ALDH18A1 ALDH1A2 ALDH1A3 ALDH1B1 ALDH1L1 ALDH1L2 ALDH2 ALDH3A1 ALDH3A2 ALDH3B1 ALDH3B2 ALDH4A1 ALDH5A1 ALDH6A1 ALDH7A1 ALDH8A1 ALDH9A1
